Paper: PMC9917093
Gene lists read by software from the paper's tables and supplementary files (Rummagene). Names were converted to human gene symbols, whatever the organism studied; row order is not kept.

Column: ijms-24-02618.nxml--BCMT-T_vs_BCMT-N
Caption: SERPINB5, SOCS1, and TPM1, and the target gene in the MCMT group was CDKN1B. **Table 1**  The mRNA expression profile of miRNA-target genesGeneBAK1CDKN1BPDCD4SERPINB5SOCS1TPM1MCMT-T vs. MCMT-N
Genes (6): BAK1 CDKN1B PDCD4 SERPINB5 SOCS1 TPM1
